Source: Rummagene, which extracts columns of genes from supplementary tables. Genes are given as human symbols even where the study used another organism, and not in the table's order.

Genes (252): ACADS AKAP9 ALG13 ALPK2 ANGPT1 ANKFN1 AP5M1 ARHGEF38 ARMCX4 ASCL1 ASTE1 ATP1B2 ATP8B3 ATR ATRN ATXN7 BAK1 BBX BCAP29 BEX2 BHLHE22 BICRAL BOD1L1 BRMS1 BTBD18 C1QTNF3 C1orf141 C6 CACHD1 CACNA1G CACNB1 CAP1 CAPN15 CCDC87 CCNF CD300LG CEP192 CEP72 CFAP47 CFH CHD1 CHRNA2 CKS2 CLCNKA CMTM3 CNGA2 CNTROB COL20A1 COL28A1 COL6A2 COL7A1 CPNE6 CPSF7 CRBN CREB5 CRHR2 CRYL1 CSNK1A1L CUBN DCAF12L1 DLX6 DMRT2 DNAH14 DNAH5 DOCK3 DOCK6 DSG4 EIF3A ENO4 EPB41L4A EPHA8 ERICH6B ERMP1 ESPNL ETFBKMT FANCB FAT2 FBN2 FBXL6 FBXW5 FCRL4 FHAD1 FHOD1 FITM1 FLG2 FNDC1 FNDC8 FOCAD FREM3 GABRR3 GPC5 GRIN3A HEATR1 HEATR6 HELZ2 HEXA HIVEP1 HLX HMCN1 HMGB2 HSD17B7 IKZF2 IMP3 IRS2 ITPRID2 KANK4 KCNK5 KIAA1210 KIF21A LGALS3BP LRCH2 LRIG2 LRRC14 LRRC32 LRRC40 LRTM3 MAGEE1 MAGEF1 MAP7D3 MAPK8IP3 MEGF9 METTL15 METTL25 MFSD1 MMS19 MPDZ MPRIP MS4A12 MST1R MT-ND3 MTUS2 MUC16 MUC17 MYO10 MYO1D MYRIP NADK NBEAL2 NCOR2 NDUFAF7 NEK4 NEMP2 NNT NOS3 NPHS2 NRDE2 OBSL1 OGDH OR10R2 OR5AU1 OR8S1 OSBPL10 PAPPA PAXIP1 PCDHGA3 PCDHGA4 PCDHGA5 PCDHGA6 PCK1 PEAR1 PFKFB2 PGBD2 PGM2L1 PIK3C2G PKHD1 PKHD1L1 PMM1 POFUT2 POLG POLN POLR1A POMT2 POU4F2 PPP2R2B PRKCH PRSS36 PRX PTCH1 PTPRB R3HDM1 RAI14 RALGAPB RBM14 RCL1 RDH16 RFX4 RGL3 RNF150 RNF19B RO60 RPL10L SACK1D SACK1G SANBR SBF1 SCAF1 SCART1 SDAD1 SFSWAP SLC33A1 SLC34A3 SLC4A4 SLC6A9 SLX4 SMG6 SNRNP200 SOS2 SOX4 SRCAP STAB1 SWAP70 SYNE2 SYNJ1 TACC2 TAF1L TBC1D24 TICAM1 TKTL2 TMC5 TMEM200C TMEM247 TOR4A TRANK1 TRAP1 TRIM55 TRMT2A TRPM8 TSEN2 TSKU UBE4B UMODL1 URI1 USP40 USP42 VANGL2 VSIG10 VSIG10L VWA5B1 WDR43 ZBTB33 ZNF180 ZNF212 ZNF274 ZNF350 ZNF469 ZNF546 ZNF550 ZNF675 ZNF69 ZNF773 ZNF816 ZZEF1
Column: 41423_2021_701_MOESM3_ESM.xlsx-270-Gene
Caption: the immunodeficiency clinic using WES, we identified two patients bearing previously undescribed mutations in LRRC3**2**  Suppl. Table 2

Genes (32): AKAP9 ANGPT1 ASCL1 ATR ATXN7 CACNA1G CCNF CFH CHD1 CHRNA2 COL6A2 COL7A1 FAT2 FBN2 HMCN1 IRS2 KIF21A MAPK8IP3 MST1R NOS3 POLG POLR1A PPP2R2B PRKCH PTCH1 SLC4A4 SNRNP200 SOS2 SRCAP SYNE2 TBC1D24 VANGL2
Column: 41423_2021_701_MOESM3_ESM.xlsx-AD-Gene
Caption: the immunodeficiency clinic using WES, we identified two patients bearing previously undescribed mutations in LRRC3**2**  Suppl. Table 2

Genes (14): ALPK2 COL28A1 ERMP1 IKZF2 LRRC32 NCOR2 PKHD1L1 PTPRB SLC34A3 TICAM1 TMEM247 WDR43 ZNF773 ZNF816
Column: 41423_2021_701_MOESM3_ESM.xlsx-AR-Gene
Caption: the immunodeficiency clinic using WES, we identified two patients bearing previously undescribed mutations in LRRC3**2**  Suppl. Table 2

Genes (255): ABCA4 ACIN1 ADAMTS8 ADAP1 ADGRE2 ADGRL3 AGPAT5 AHNAK2 AKR7A2 ALKBH8 ANKDD1A ANKRD65 ANKRD66 APOB ARCN1 ARHGAP21 ARMC3 ATF7IP B3GNT4 BCL6B BSN C6orf118 CACNA1S CADM3 CASQ2 CCNDBP1 CCR5 CCT3 CD8B CDAN1 CDC50B CDH11 CELSR3 CFAP97D1 CHRNA10 CIMIP2B CLPB CNDP2 CNTNAP5 COBLL1 COL20A1 COL21A1 COL28A1 COL6A1 COL6A3 COQ6 CPT1B CREB3L2 CRYL1 CSF1R CTU2 CWF19L1 CYB5R4 CYP2B6 DALRD3 DAW1 DBNDD1 DDIAS DDX1 DDX27 DENND5B DNAH17 DNAJB6 DRC5 DSC1 ECT2L EHD1 ENPP7 EPO ESF1 ESYT2 ETFB FAM13A FAM184B FAM186B FASN FASTKD4 FBXO47 FERMT3 FGFR4 FLG FMNL3 FRA10AC1 FSIP2 GABPB1 GALNT3 GAS2L3 GBA2 GCN1 GFM1 GIMAP6 GLI3 GLIS1 GNAL GNB2 GNL3 GOLIM4 GPR152 GPRIN3 GSTM1 HAS1 HIRIP3 HOXD1 HSPA13 IGSF5 INPP5D INTS14 KCNH3 KIAA2012 KIF21A KMT2E KRCC1 KRT36 KRTAP10-1 LCOR LETM1 LRR1 LRRC32 LRRC66 LTBP4 LURAP1L MAGEF1 MDN1 MEPCE METTL25 MGA MICAL2 MRPS34 MS4A10 MT-CYB MTMR14 MUC12 MYO10 MYO1C MYOF MZF1 NAALADL2 NAGK NDST2 NEK8 NFATC4 NOB1 NSD2 NTS OBP2A OBSCN OLFM4 OPA1 OR1S1 OR2AT4 OXA1L OXER1 PARP15 PCDH15 PCDHGA8 PDCD6 PDXK PFKM PHLDB2 PHTF1 PITRM1 PIWIL3 PLA2G4D PLB1 PLPPR2 PLXNC1 PPP1CB PPP1R3G PPP2R2D PRAP1 PRKCD PRSS48 PRSS55 PTPDC1 PTPN13 PTPRF PWP1 QRSL1 REXO1 RHBG RNF123 RNF150 RPRD2 RSRC1 RTTN SAMD10 SAXO6 SBDS SEC23IP SEMA5B SENP5 SERPINA12 SETD1A SETX SIPA1L1 SKIC3 SLC17A1 SLC26A7 SLC44A5 SLC45A1 SLC7A14 SOX7 SPATA21 SPATA46 SPG11 SPTAN1 SPTBN1 SRFBP1 SRGAP1 ST8SIA5 STRA8 TAPT1 TBATA TBCD TBP TCF3 TCHH TCIRG1 TEP1 TEX12 TEX46 TIAM2 TIMELESS TMEM150B TMEM236 TMPRSS11F TRIM33 TRIM34 TRIM5 TTBK2 TTC6 TTLL12 TTLL2 TTLL5 TTN TYSND1 UBAP2 UNC5B VEZT VTN WDFY4 WDR35 ZFAT ZFP69 ZFPM2 ZFR ZIM2 ZNF106 ZNF292 ZNF469 ZNF532 ZNF596 ZNF691 ZNF723 ZNF74
Column: 41423_2021_701_MOESM2_ESM.xlsx-270-Gene
Caption: clinic using WES, we identified two patients bearing previously undescribed mutations in LRRC32 (Fig. **1**)  Suppl. Table 1

Genes (30): ABCA4 ADGRE2 APOB ARCN1 CACNA1S CCR5 COL6A1 COL6A3 CSF1R CYP2B6 DNAJB6 EPO ETFB FGFR4 FLG GLI3 GNAL KIF21A MTMR14 OBSCN PPP1CB SBDS SPTAN1 SRGAP1 TBP TCF3 TTN VTN ZFAT ZFPM2
Column: 41423_2021_701_MOESM2_ESM.xlsx-AD-Gene
Caption: clinic using WES, we identified two patients bearing previously undescribed mutations in LRRC32 (Fig. **1**)  Suppl. Table 1

Genes (11): AHNAK2 DNAH17 FAM186B LRRC32 MUC12 OPA1 OXA1L RTTN STRA8 TCIRG1 ZNF469
Column: 41423_2021_701_MOESM2_ESM.xlsx-AR-Gene
Caption: clinic using WES, we identified two patients bearing previously undescribed mutations in LRRC32 (Fig. **1**)  Suppl. Table 1

Paper: PMC8245512
